Paper: PMC3628801
Source: Rummagene, which extracts columns of genes from supplementary tables. Genes are given as human symbols even where the study used another organism, and not in the table's order.

Column: pone.0061144.s002.xlsx-243_associated_variants-Gene_BioType
Caption: critical interval there were 3,173 variants, of which 17 were predicted to be non-synonymous (**Table S2**)  Non-synonymous and associated variants in the 3.53 Mb critical interval on CFA 2. (XLSX)  Click here for additional data file
Genes (9): CACNB2, CUBN, HACD1, MPP7, MRC1, RSU1, SLC39A12, TRDMT1, VIM
